Paper: PMC8480984 (part 6 of 7)
Gene lists read by software from the paper's tables and supplementary files (Rummagene). Names were converted to human gene symbols, whatever the organism studied; row order is not kept.

Column: elife-68457-fig6-data1.xlsx-DEG_SGC_clusters-Feature_ID_4
Genes (82): ABHD15, ACE2, ACOT11, ADAMTS4, ADSS1, ANGPT2, ANGPTL3, APOE, ASB18, ASTL, ATP5MG, BASP1, BATF3, CCR1, CD81, CDS1, CELSR2, CHCHD2, CHST1, CNTF, DDIT4, DOCK8, DUSP14, FLNC, FMNL3, GAMT, GIMAP8, GJB1, GPR132, GPR34, GPR4, GPR85, HNRNPA1, HS6ST3, ICOSLG, IFITM10, IGDCC3, IGFBP3, IGSF6, ITIH5, KCNK5, LAMP2, LDHA, LGALS9, LPL, MANF, MARCKSL1, MICAL2, MPZL3, MXRA8, NELL2, OSBP2, PCBD1, PDF, POLR1D, PPP1R1C, RAB11FIP1, RASSF3, RGS16, RHOA, RPL7A, RSAD2, SERP2, SLC25A4, SLC4A4, SLC6A8, SORL1, SOX9, SPACA1, SPTB, STAP1, STARD3, STN1, TARM1, TBC1D10C, TMEM50A, TST, TUBB4B, UBA52, UBE2E3, VAMP8, ZPBP

Column: elife-68457-fig6-data1.xlsx-DEG_SGC_clusters-Feature_ID_5
Genes (501): ABCF2, ABHD12, ABHD17B, ABHD3, ACACB, ACADVL, ACAT1, ACE, ACO2, ACTL9, ACTR10, ADAM33, ADAMTS2, ADAP2, ADGRG5, ADH5, ADORA3, ADPRH, ADRM1, AHR, AHSA1, AIF1, AIMP1, AKR1A1, AKT1, AKT3, ALKBH2, ALOX5, ANKEF1, AP2M1, ARF1, ARHGAP19, ARHGAP20, ARHGDIA, ARHGDIB, ARMCX5, ARRB2, ARRDC2, ASB3, ATF4, ATG3, ATP23, ATP5F1A, ATP6V0D1, ATP6V1E1, ATRAID, ATXN10, BAG1, BHLHE22, BLMH, BLOC1S2, BLVRB, BUB1B, BUB3, C1D, CACNG6, CALM3, CAMK1, CCDC63, CCL4, CCNB2, CCT2, CCT3, CCT8, CD300LF, CD36, CD53, CD68, CD93, CDC20, CDCA8, CDK4, CDKN1A, CDKN3, CDS1, CENPA, CENPF, CENPM, CFDP1, CHMP2A, CHMP3, CHRAC1, CHST8, CKS2, CLDN1, CLEC14A, CLNS1A, CLPTM1, CNPY3, CNTROB, COL6A2, COMMD8, COPE, COPZ1, COTL1, CR1L, CRLF1, CRYM, CSF2RA, CSMD2, CST7, CTSD, CUBN, CUX1, CXCL2, CYB5R4, DAGLB, DARS1, DBNL, DCLK2, DCTN2, DCTPP1, DCXR, DDAH2, DDX39B, DEGS2, DEK, DERL2, DNAH8, DNAJC3, DRC8, ECE2, EDDM3B, EDEM1, EEF1D, EFCAB12, EFNA5, EIF2A, EIF3D, EIF3F, EIF3H, EIF3K, EIF3L, EIF6, ELOVL2, EMD, EMG1, EMID1, EML3, ENTPD7, EPAS1, EPOR, EPSTI1, ERGIC3, ERP29, ETV6, EVL, EWSR1, EYA1, FADS2, FBL, FBXO44, FGF7, FGFRL1, FILIP1L, FKBP5, FLNC, FMNL3, FRAS1, FUNDC2, FYRD1, FZD2, FZD6, GAB3, GAMT, GAS7, GET3, GLRX3, GLUD1, GNA11, GOT2, GPS1, GRAMD1B, GRB2, GRK2, H6PD, HACD2, HAGHL, HASPIN, HAUS8, HAVCR2, HDAC1, HEATR1, HELB, HERPUD1, HEXA, HEXB, HFE, HLF, HMBOX1, HMGA1, HMGN1, HMOX1, HMOX2, HNRNPA2B1, HNRNPM, HOMEZ, HPCA, HSPA1B, ICOSLG, IDH3B, IDH3G, IER5, IFNAR2, IGBP1, IGFBP5, IGFBP6, IGFN1, IK, IL18R1, IL25, IMPDH2, INPP5J, INTS6L, IRGC, ITGBL1, ITPR2, JPT1, KCNE5, KCNK5, KDELR1, KHDRBS1, KIF20B, KLF6, KPNA4, KRT12, KRT4, KXD1, LACTB, LARP7, LGI3, LPAR6, LRFN2, LRRK1, LSR, LTBP4, MANEA, MAP2K1, MAPK1, MAST3, MATK, MBD3, MDH1, METRNL, MFAP5, MIA2, MKI67, MKRN1, MMP28, MNS1, MROH1, MRPL24, MRPS9, MT-ATP6, MT-ND1, MTHFD1L, MVP, MYBPC3, NAGLU, NAPA, NCS1, NDUFA10, NDUFA9, NDUFB3, NDUFV1, NDUFV2, NECAP2, NES, NFE2L2, NFKBIB, NHSL2, NLRP5, NME2, NOL7, NONO, NOP58, NOS1AP, NOTCH2, NPHP4, NPM1, NR1I4, NRAS, NTF3, NUCB1, NUDT9, NUP188, NUS1, OCM, OLFML3, OPN3, OS9, OSBP2, OXCT1, P2RY6, PA2G4, PADI3, PAPLN, PAPSS2, PARD6B, PARL, PCBP2, PCDHB9, PDE10A, PDE3A, PDIA4, PEAK1, PES1, PFKFB3, PIK3CD, PIK3R3, PIK3R5, PKD2L1, PLA2G4A, PLCL1, PLK2, PLRG1, PLSCR2, PNRC1, POLH, POLR1D, POMP, POU3F1, POU3F4, PPM1G, PPP1CA, PPP1R27, PPP2R1A, PPP2R2C, PRDX4, PREB, PRELP, PRKCD, PRKCSH, PRPF40A, PSMA2, PSMA3, PSMA7, PSMB1, PSMB10, PSMB6, PSMC1, PSMC2, PSMC5, PSMC6, PSMD13, PSMD14, PSMD2, PSMD4, PSMD6, PTBP3, PTGR3, PYGL, RAB8A, RAB9B, RAMP1, RASGRP3, RASL10A, RBBP4, RBM17, RBM44, RBPMS, RENBP, RHOBTB1, RIMS2, RMND5B, RND1, RNF130, RNF32, RNF5, RNPEP, RPL12, RPL29, RPL5, RPL7, RPS28, RPS6KA1, RPS6KA4, RRP1, RSRP1, RTCB, RTN4RL1, S100A11, SACK1F, SAP30, SASH3, SAV1, SCAMP2, SCARA3, SCPEP1, SDHD, SELENOW, SELL, SERBP1, SERPINB7, SERPINI1, SGK1, SIN3B, SKAP2, SLC13A5, SLC1A2, SLC25A11, SLC26A11, SLC9A9, SLCO5A1, SMARCB1, SMOC1, SNRNP40, SNRPB, SNX17, SNX2, SNX5, SOX9, SPG21, SPINT2, SPNS2, SPTLC2, SRSF11, SSRP1, ST13, STT3A, STXBP2, SUGT1, SUSD5, SYNM, SYPL2, TAF10, TARS3, TBC1D10C, TBCB, TBXA2R, TCF25, TCN2, TCP1, TECTB, TENT5A, TEP1, TESK1, THBD, THBS2, THBS4, THSD7A, TIMP2, TKTL1, TMEM109, TMEM116, TMEM140, TMEM14C, TMEM222, TMEM40, TNFAIP3, TNFAIP8, TNFSF12, TNIP3, TOMM70, TOR3A, TPD52L1, TPD52L2, TPI1, TRAP1, TRAPPC1, TRAT1, TREML4, TRIM17, TRIM58, TRIM59, TRMT6, TRPC4AP, TTC21B, TUBB2A, TUBB3, TXNDC17, TXNIP, UAP1L1, UBA1, UBALD2, UBE2C, UBE2E3, UBE2I, UBL3, UBTD1, UCP2, UHRF1, UNC13D, UNC93B1, UNG, USH1C, VAMP2, VAMP3, VAT1L, VILL, VMA22, VPS35, VPS36, VPS45, WDR1, WDR3, WNT10A, XPO1, YIPF3, YWHAH, ZPBP

Column: elife-68457-fig6-data1.xlsx-DEG_SGC_clusters-Feature_ID_6
Genes (259): ABHD4, ABRA, ACE, ACOT7, ACOT9, ACSBG1, ACTL9, ADAMTS4, ADAMTSL3, ADCYAP1R1, ALDH16A1, ALOX5, ANGPT2, ANGPT4, ANPEP, AOAH, AP1S2, APOE, AQP11, AQP2, AQP3, ARHGAP11A, ARPC1B, ARPC5, ASB18, ASTL, ATL2, ATP10D, ATP5MG, ATP5PF, ATP6AP2, ATP6V0D2, B3GALT2, BCAN, BICD1, BMP2K, BTK, C1QTNF1, C2CD4B, CACNG6, CAPZA1, CBFA2T3, CCDC80, CCT7, CD180, CD248, CD34, CD83, CDC20, CDH23, CDHR2, CEACAM16, CEBPB, CENPA, CHCHD2, CHST11, CIART, CLDN15, CLEC2L, CLEC4G, CNTNAP2, COL16A1, COL6A1, COLEC12, CREB3L1, CRYM, CSPG4, CSRNP3, CST3, CST7, CX3CL1, CXCL2, CXCL9, CYB5R5, CYP46A1, DARS1, DDIT4, DHRS3, DHRS7C, DKK3, DMRTA1, DSCAML1, ECH1, EDDM3B, EFNA5, EFNB2, EHD1, EIF5, ELF3, ELN, ELOVL7, ENAH, ESD, ETV4, F9, FABP7, FAM107B, FAM47E, FBN1, FBRSL1, FGFR3, FMNL3, FST, FSTL4, GABRQ, GAMT, GGA2, GIMAP8, GKAP1, GPC3, GRIFIN, GSG1L, GUCY2D, HINT1, HMGCS1, HOOK2, HOXA4, HTR1A, ID1, ID3, IGSF6, ITGA5, ITGAX, ITGBL1, KCNH3, KIF23, KIFC1, KLF9, KLRG1, L1CAM, LDLRAD4, LGI3, LHFPL2, LRP2, LRRC49, LRRC59, LRRTM1, LTBP2, LTF, MANF, MANSC4, MAPRE2, MARCKS, MARCKSL1, MCEMP1, MCTP2, MEDAG, MEOX2, MID1, MIER2, MRPS24, MSTN, MT-ATP6, MT-CO2, MUCL3, MXRA8, MYBPC3, MYL12A, MYLK2, MYOF, NACC2, NCF2, NCS1, NDRG1, NEFM, NEK6, NOS2, NPR3, NQO1, NRXN2, NTF3, NUCB2, NUPR2, OTOF, P2RY10, PAPLN, PDE5A, PDE6B, PDE8B, PDIA2, PEAK1, PFKP, PLA2G4A, PLBD1, PMAIP1, PMP22, PPHLN1, PPIA, PPIB, PPP3CA, PRSS35, PSMD7, PSRC1, RAB34, RAP1A, RGS1, RNASEH2B, RNF187, RPL29, RPL8, RPS28, SACK1F, SDF4, SEMA3C, SEMA4B, SERPINI1, SESTD1, SLC1A2, SLC22A5, SLC25A18, SLC32A1, SLC39A14, SLC44A1, SLC4A4, SLC6A11, SLC6A8, SLITRK6, SNTG2, SNX32, SQLE, SRRM2, ST6GALNAC5, STK24, STK32B, STXBP2, SYCE1, TAFA5, TBCB, TEKT5, TFEC, THBS2, THEMIS, TIMD4, TLR1, TMEM35A, TMPRSS4, TNFSF14, TOMM70, TRAT1, TREML4, TRIM40, TRPM2, TSC22D1, TSC22D3, TSPAN10, TSPAN18, TUFT1, TYRP1, UBA52, UBE2E3, VASN, VCAN, WDPCP, WDR86, WNK4, ZBTB32, ZBTB39, ZEB2, ZFPM1

Column: elife-68457-fig6-data1.xlsx-DEG_SGC_clusters-Feature_ID_7
Genes (40): ABHD14A, ARID3B, ASB18, ASTL, ATP5MG, CAPZA1, CEACAM16, CERK, CHCHD2, CIART, ETNPPL, FAM107A, FMNL3, FUCA1, GAMT, GBP4, GDAP1L1, GPR132, HAVCR2, HS6ST2, HTR1A, KIFC1, MANF, MANSC4, MARCKSL1, MXRA8, NAIF1, OSBPL6, PDE8B, PIGO, PMP22, RINL, SARM1, SAXO2, SCRG1, SLC6A8, TBCB, UBA52, UBE2E3, ZMYND12

Column: elife-68457-fig6-data1.xlsx-DEG_SGC_clusters-Feature_ID_8
Genes (368): ABHD14A, ABHD3, ACE, ACTL9, ACTR10, ACTR3B, ADAMTSL1, ADAT2, ADCY1, ADGRG5, ADRA1B, ADRB2, ADRB3, AFDN, AHSA1, AKR1A1, ALOX5, AMBP, AOAH, AP2M1, APOE, ARF1, ARF6, ARHGDIA, ARHGEF39, ARL4A, ASPRV1, ATP5F1A, ATP5F1D, ATP6V0B, ATP6V0D1, ATXN1, AURKA, AURKB, BAG1, BCAS2, BCO2, BLVRA, BLVRB, BMP3, BRINP1, BRK1, BSCL2, BTF3, CALM3, CAMK1, CAP2, CASR, CAVIN3, CBLN2, CCNA2, CCNB2, CCR5, CCT2, CCT8, CD300LF, CD36, CD46, CD53, CD68, CD93, CDKN3, CENPE, CENPF, CEP97, CFDP1, CHEK1, CHMP2A, CHST2, CIAO2A, CKLF, CNPY3, COLGALT1, COMMD8, COPE, COPZ1, COX7A1, COX7A2L, COXFA4, CPLX1, CRYM, CSK, CSRNP1, CST7, CTSD, CYB5R4, DBNL, DCN, DCTN2, DEGS2, DMAC1, DNAAF19, DNAJA2, DOCK3, DTX1, DUSP2, DYNC1LI1, EBP, ECE2, ECEL1, EEF1D, EEF2, EFNA5, EIF2A, EIF3D, EIF3F, EIF3H, EIF3K, EPHB1, ERGIC3, ETV4, EWSR1, EXOC2, FAM110B, FAM32A, FANCL, FBF1, FBXO44, FKBP5, FKTN, FMNL3, FNDC7, FRMPD3, FRS3, FST, FXN, FXYD3, G3BP1, GABRG2, GABRR2, GAMT, GCA, GDF15, GGT1, GLO1, GLP2R, GLRX, GLRX3, GLRX5, GLUD1, GNA11, GPR132, GPR6, GRAMD1B, GRAP, GRB2, GRINA, GRK2, GSDMD, HAUS3, HDAC1, HEXB, HFE, HMGA1, HMOX2, HNRNPA0, HNRNPA2B1, HPS4, ID3, IDH2, IFI27, IGBP1, IL18BP, IMPDH2, ITGAM, KBTBD8, KCNB1, KCNV1, KDELR1, KIFC1, KNL1, KPNA4, KXD1, LACTB, LAMP2, LAMTOR3, LAPTM4B, LLPH, LRIG1, LRRC25, LRRC27, LTBP2, MAN1C1, MANSC4, MC5R, MCM6, MCTP1, MCUB, MDH1, MED10, MFAP2, MFNG, MGAT5, MIA2, MKI67, MOB1B, MPP1, MTCH1, MTCH2, MYBPC3, NDUFB3, NECAP2, NEIL3, NEK6, NENF, NETO1, NFATC3, NFE2L2, NGF, NIBAN3, NIN, NOD1, NPAS2, NPM3, NUCB1, NUDT7, NUDT9, NUF2, NUS1, NUSAP1, OCM, ONECUT2, PAPLN, PCBP2, PCBP4, PEAK1, PEPD, PEX11A, PFKFB3, PHB2, PIGM, PLA2G4A, PLCD3, PLCL1, PLEKHJ1, PLK1, PLLP, POLR2C, POLR3GL, PPP1CA, PPP1R14D, PPP2R5C, PRKCD, PSMA2, PSMA7, PSMB1, PSMB5, PSMB6, PSMD2, PTGS1, PTK7, PTPN21, PTPRC, PWP2, PYROXD1, RAB11FIP3, RAB33A, RALGPS2, RAMP1, RARS1, RBMXL1, RFLNB, RGS16, RINL, RNFT2, RNPEP, RPL29, RPL5, RPL7L1, RPP40, RPS28, RPS6KA4, RTF2, SACK1F, SARM1, SAXO2, SCAMP2, SDHD, SEC11C, SEC61B, SELENOW, SERBP1, SH3YL1, SLAMF8, SLC1A2, SLC25A11, SLC25A16, SLC25A47, SLC26A11, SLC31A2, SLC32A1, SLC67A2, SLC8A1, SLCO5A1, SMTNL2, SNAP91, SNTG2, SNW1, SNX2, SNX5, SNX6, SPRR1A, SPSB1, SRP68, SSR4, ST13, STK32C, STT3A, SUSD2, SUSD5, SUV39H2, SV2A, TALDO1, TBC1D16, TBCB, TCHH, TCP1, THBS1, THBS3, THY1, TICAM2, TINAGL1, TKTL1, TLDC2, TLNRD1, TLX2, TM6SF2, TMC7, TMEM14C, TMEM176A, TMEM205, TMEM255B, TMPPE, TOMM22, TPI1, TRAF6, TRAPPC1, TRAT1, TREML4, TRERF1, TRIM58, TRPM6, TSPAN12, TTC9B, TTF2, TTL, TTLL13, TULP2, UBE2E3, UBE2T, UBTD1, UFC1, UHRF1, ULBP1, UPK1B, UQCC5, USP51, VDAC2, VILL, VPS35, WDFY4, WDR93, WIF1, XRCC2, YWHAH, ZBP1, ZDHHC13, ZFAND4

Column: elife-68457-fig6-data1.xlsx-DEG_SGC_clusters-Feature_ID_9
Genes (642): A4GALT, ABAT, ABCA9, ABHD17B, ABRA, ACADM, ACKR1, ACOT9, ACTL9, ADAM15, ADAMTS1, ADAMTSL3, ADCY1, ADCY4, ADD3, ADGB, ADGRG6, ADM, ADNP2, ADRB3, AHCTF1, AICDA, AIF1, AK5, ALDH1A1, ALOX5, AMIGO2, AMPD1, ANAPC15, ANG, ANGPTL2, ANK2, ANK3, ANTXR2, ANXA5, AOX1, APBB2, APOC1, APRT, AQP2, AQP5, ARFGEF1, ARHGAP29, ARHGAP9, ARHGEF16, ARID3A, ARIH2, ARL1, ARL4D, ARNT, ARRDC3, ASB2, ATAD2, ATF3, ATP13A3, ATP5PD, ATP7A, ATXN1, ATXN3, BARHL2, BCL3, BDNF, BHLHE40, BICD1, BIN2, BMP1, BMP15, BMP2, BMP2K, BMP5, BPIFB6, BRI3, BRICD5, BTG1, BTG2, C1QTNF1, C1QTNF9, C1RL, C2, C5AR1, CABLES2, CABP1, CABP4, CAPN5, CAPN7, CAV3, CAVIN3, CBL, CCDC177, CCK, CD40, CD74, CD81, CDA, CDC42EP3, CDCA7L, CELSR2, CENPE, CENPN, CERK, CFB, CFL1, CFP, CGAS, CGGBP1, CH25H, CHAF1B, CHD5, CHST2, CHST7, CISD1, CISH, CIT, CLCA2, CLCA4, CLCF1, CLDN11, CLDN19, CLEC11A, CLIC6, CLU, CLVS1, CMIP, CNNM3, CNR2, CNTNAP1, COL12A1, COL28A1, COL4A1, COL5A2, COMTD1, COX4I1, CRH, CRISPLD1, CRLF1, CRTAC1, CRYL1, CSDC2, CSRP1, CTSH, CTXN3, CXCL2, CYB5R4, CYBB, CYBRD1, CYGB, CYP11A1, CYP27A1, CYP2S1, CYS1, CYTH1, DARS1, DBR1, DCK, DDHD1, DDI2, DDIT4, DDRGK1, DDX43, DENND6A, DEPDC1, DHRS3, DIO3, DISP1, DPH3, DRAM2, DSE, DUSP26, DYNC2LI1, DYNLT2B, ECE2, ECI2, EDDM3B, EDN1, EEF1B2, EFCC1, EGR1, EIF3H, EIF3K, EIF4B, EIF4EBP1, EIF4G2, ELF4, ELOVL3, EMC10, EML4, ENPP2, EPHA2, EPHX2, ERBB3, ERCC8, ERN1, ERRFI1, ETV1, EVI2A, EZR, FAM168B, FAM171A2, FAM43A, FBLN7, FBXO24, FBXO32, FFAR2, FGF1, FGF5, FHOD1, FKBP3, FLOT1, FNDC3A, FNDC9, FOS, FOSB, FOXP2, FRRS1, FSTL3, FZD7, G0S2, GAB1, GABRA3, GAL3ST2, GALE, GALNS, GALNT16, GALNT6, GAMT, GBP2, GBP3, GBP5, GBP6, GCA, GDF9, GEM, GFRA1, GGTA1, GJA4, GMDS, GNRH1, GOLGA7B, GP5, GPC1, GPCPD1, GPR171, GPR34, GPR68, GPR84, GPX3, GRK3, GRWD1, GSTM1, GSTT2, H3-3A, H4C3, H6PD, HACL2, HAGHL, HAUS4, HBEGF, HCFC1R1, HDAC9, HELZ2, HERC6, HES3, HES5, HFE, HLX, HMGB2, HMMR, HMOX1, HS3ST3A1, HS6ST2, HSD17B10, HSPA5, HYLS1, ID2, IDI2, IER2, IER5, IFI27, IFIT1, IFIT3, IFT52, IGF2BP3, IGLON5, IKZF1, IL10RA, IL1R1, IMP4, INHBB, INKA2, INSC, INTS6L, IRF1, IRGC, IRGM, ITGA3, ITIH3, ITIH5, JMJD1C, JPH4, JPT1, KBTBD12, KCNAB2, KCNJ12, KCNK12, KCNT2, KCTD15, KDELR2, KIAA1217, KIF13B, KIF20A, KIF23, KLF13, KLF2, KLF4, KLF6, KLF9, KLHL24, KLK13, KLK9, KRT15, KRT19, KRT23, LAMA5, LAT2, LDLRAP1, LILRB4, LIPA, LMNB1, LMO1, LPL, LRP1, LSM11, LSR, LTB4R2, LURAP1, LY86, LYL1, LYRM1, MAFK, MAGEB3, MAMSTR, MANSC4, MAST2, MCFD2, MCUB, MDH2, MDM2, MEDAG, MEF2D, MEGF6, MFSD12, MICAL1, MICALL2, MIER1, MKI67, MLIP, MMP17, MPP7, MROH1, MRTFB, MSR1, MST1R, MT-ATP6, MT3, MTA3, MTSS2, MTURN, MXRA8, MYADM, MYADML2, MYBPC3, MYD88, MYLIP, MYO1C, MYO5A, MYOC, NANOS1, NAV1, NAV2, NAV3, NBL1, NCAM2, NDUFA8, NDUFAB1, NDUFAF6, NDUFS2, NDUFS3, NEDD4L, NENF, NES, NFIL3, NFIX, NFKBID, NGF, NKD1, NLRC3, NPAS2, NR1I4, NR3C1, NRARP, NRCAM, NRG4, NRP2, NSG1, NTRK1, NTRK3, NUAK2, NUDT9, NUPR1, OLAH, OLFML2B, ONECUT2, OSBPL3, OSTF1, OTOR, PADI1, PALMD, PARP10, PCBD1, PCSK2, PDE1B, PDGFB, PDGFD, PDGFRL, PDIA2, PDIA3, PEAK1, PER1, PFKM, PGAM1, PHF2, PI16, PICALM, PIGN, PIGZ, PIK3R5, PLA2R1, PLCG1, PLCL1, PLEKHA5, PLEKHA7, PLEKHG4, PLEKHS1, PLLP, PLXNC1, PMEPA1, PMP22, PNPLA7, PNRC1, PODXL2, POLR2M, POLR3GL, POSTN, PPHLN1, PPIB, PPP1R15A, PRELP, PREP, PREX2, PRRX1, PRSS35, PRUNE2, PRX, PSMA4, PSMB1, PSMD7, PSME1, PTCH1, PTER, PTGER2, PTGER3, PTGES2, PTGS1, PWWP3B, PYCR1, QTMAN, RAB11FIP1, RAB14, RAB21, RAB3A, RABAC1, RAC1, RAC3, RALGPS2, RAMP1, RARB, RASL11B, RBP1, RBPJ, RBPMS2, RDH5, RELL1, RETREG1, RIMKLB, RLIM, RNF149, RNF150, RNF213, RNF43, RNF7, RPL22, RPS28, RRAD, RTN3, RUNX1, RUNX2, S100A3, SAMD4A, SAP30, SBNO2, SBSN, SCAF11, SCIMP, SDF4, SEC61B, SEMA3F, SERBP1, SERP1, SERPIND1, SERPINI1, SFI1, SH3PXD2A, SHANK1, SHC4, SKA3, SLC10A6, SLC12A3, SLC16A9, SLC25A18, SLC25A23, SLC25A24, SLC27A3, SLC29A1, SLC38A4, SLC41A2, SLC4A4, SLC6A6, SLC6A9, SLC9A4, SMIM14, SNCG, SNX1, SOCS3, SORCS2, SORL1, SOX11, SOX9, SP110, SP3, SPHK1, SPTBN5, SQLE, SSBP2, SSR1, ST6GALNAC2, STAT4, STX11, SUSD5, SVEP1, SVIP, SYT12, SYT14, TBC1D16, TBC1D22B, TCEA3, TEAD2, TECTA, TENT5C, TEP1, TET3, TFEB, TFEC, TGFBR3, TGM1, THBS2, THEMIS, TIMP2, TLCD3A, TLE1, TLR2, TLR7, TMCC3, TMEFF2, TMEM202, TMEM205, TMEM221, TMOD1, TMOD3, TNC, TNF, TNFRSF12A, TNFSF11, TNFSF9, TNIK, TNNI1, TNRC6B, TOB1, TOR4A, TRAT1, TRIM5, TRIP12, TRMT61A, TRPM2, TRPM4, TSHZ2, TSPAN4, TST, TTR, TUBB2A, TUBB2B, TUBB3, TVP23A, UACA, UBASH3B, UBB, UBE2L6, UBR5, UCN2, UHRF1, UNC13D, UQCRC1, USH1C, USP16, VAMP5, VAV2, VCAN, VCPIP1, VCPKMT, VILL, WDFY3, WDR89, WNT5B, WWP1, XKR4, XKR7, YWHAH, ZBTB34, ZEB2, ZFP30, ZFP36, ZFP36L1, ZFYVE21

Column: elife-68457-fig6-data1.xlsx-DEG_SGC_clusters-Feature_ID_10
Genes (149): A2M, AAGAB, ABAT, ADSS1, ALDH2, AMER2, ANG, ANXA5, APLNR, ARPC1A, ASRGL1, ATXN1, B3GNT3, BRI3, BTG2, CATIP, CAVIN3, CD22, CDH19, CDK5R1, CELSR2, CERK, CHRM1, CHRM3, CHRM5, CLSPN, CLVS1, CNPY2, COXFA4, CSGALNACT1, CTLA4, CTXN3, CWC15, CXADR, CYP27A1, CYTH4, DLL4, DOK1, DRAXIN, EMB, EMC10, EYA4, EZR, FAM184B, FFAR4, FNDC5, GABRA3, GALNS, GAMT, GNAL, GPR34, GTSF1, H1-4, H2AC20, HCFC1R1, HNRNPA1, HPCA, HSD17B10, ICOSLG, IFI27, IFNB1, IGF1, IL10RA, IL17F, IL1R1, IL27, IQCC, ITIH3, ITIH5, ITPRIPL2, JMJD7, KCNJ12, KCTD13, KLF13, KLK13, KRTAP7-1, KYAT3, LAMP1, LAPTM4B, LAT2, LCP1, LIG4, LIMK1, LIPA, LTA4H, METTL9, MKI67, MT-ND4, MT3, MYADML2, MYL9, NDOR1, NDUFV3, NEURL1B, NRROS, NSG2, NUDC, OSBPL3, PCDH10, PCDH20, PCOLCE, PDE1C, PDGFB, PIGZ, PLLP, POLR1D, PPM1M, PRRG3, PRUNE2, RABAC1, RAC3, RAMP1, RBM20, RDH5, RELT, RETREG1, RFTN1, RPL37A, RPL7A, RSRP1, SCN9A, SELENOW, SELL, SEPSECS, SERPIND1, SERPINI1, SLC13A2, SLC16A10, SLC25A16, SNX1, SPATS1, SPCS1, SPIN4, SPINT2, STARD3, TEAD2, THRSP, TMEM95, TMEM9B, TNNI2, TPM2, TPSAB1, TSPAN4, TUBA1A, VWA1, XRCC2, ZCCHC2, ZFP30, ZKSCAN7
